Paper: PMC7027240
Gene lists read by software from the paper's tables and supplementary files (Rummagene). Names were converted to human gene symbols, whatever the organism studied; row order is not kept.

Column: 13073_2020_Article_714.nxml--Gene
Caption: small molecule and antibody drugs that effectively target oncogenic drivers has increased rapidly [1, **2**]  Examples of hereditary germline syndromes and of somatic mosaicism associated with examples of alterations in cancer-driver genes, their relationship with cancer in affected patients, and targeted drugs that might be usefulAPCARAFBRAFG469E, F595L, L597VERBB4FGFR1Multiple loss of function mutationsP252RFGFR2Y375C or S372CFGFR3N540KD513NP250RR248C, K650E, S249C, Y373CGNASHRASIDH2JAK3KRASMETNOTCH1NF1NF2RETSTK11TP53Somatic mosaicismAKT1GNAQPIK3CAH1047R, C420R, Q542KH1047R and H1047L
Genes (23): STK11, HRAS, FGFR1, FGFR2, NOTCH1, FGFR3, APC, GNAS, GNAQ, KRAS, AKT1, IDH2, JAK3, MET, PIK3CA, NF1, TP53, RET, BRAF, ARAF, ERBB4, ARID1B, NF2

Column: 13073_2020_Article_714.nxml--Underlying_molecular_defect
Genes (7): FGFR3, MYD88, ALK, PIK3CA, TP53, CTNNB1, NF1
